Source: Rummagene, which extracts columns of genes from supplementary tables. Genes are given as human symbols even where the study used another organism, and not in the table's order.

Genes (67): ADAM23, ADARB2, ADAT2, AHR, ATP2C2, AVL9, BOD1L1, CAPRIN2, CCDC190, CDH4, CDK14, CERS2, CERS4, COL22A1, CSMD1, DAP, DDC, ELL2, EMCN, EPHA5, FANCL, FLRT2, FMN1, GLCCI1, GRAMD2B, GRB10, ICOS, KBTBD2, KIRREL3, LASP1, LRATD1, LRPPRC, LUM, MAT2B, MBOAT1, MCTP2, MDGA1, MEIS1, MICAL3, MRPS21, MSRA, MTF2, MYT1L, NDUFS6, NXN, OR4E2, PCSK5, PFKFB3, PIP4K2B, PLXDC2, PRDM16, PTPRU, PXDNL, RBFOX1, RPA3, RREB1, SPRY1, SPTLC3, STIM2, STX8, TBL1XR1, TMEM126B, TXK, WWOX, ZFPM2, ZNF16, ZNF385D
Column: supp_M052456_jlr.M052456-5.xlsx-240_adjfor200_meta_AricChsHpfsN-Unnamed_6
Caption: Supplemental Data

Genes (87): ADAMTS17, ADCYAP1, ADGRL3, ANXA9, APCDD1, APCDD1L, ARID1B, ARNT2, ARPC1A, BACH2, C1QL2, CACNB2, CD96, CDC73, CDK5RAP2, CELF4, CERS2, CERS4, CMKLR2, CNTN3, CNTN4, CNTN6, CRYL1, CSMD1, DCDC1, DNAH17, DNM3, DPT, EDNRA, ELL2, EPHA5, FGF9, IFNG, IPCEF1, JPH1, KCNE1, KCNMA1, KLF14, LEMD1, LRRTM4, MAT2B, MC3R, MISO1, MUSK, NEUROD6, NFATC2, NLRP13, NOVA1, NOX3, NR2F2, NUTM2F, OR7A10, PARD3B, PCDH7, PCSK1, PDE4D, PLSCR2, PTBP2, PXDNL, RCN1, RDH14, RGS5, RIN2, ROBO2, SETDB1, SLC26A9, SLC71A2, SLC8A1, SLIT3, SPRED1, SQSTM1, ST3GAL1, STOX2, SVEP1, SYNE2, TBL1XR1, TENM4, TMEM126B, TOX3, TRAP1, WWC1, XPNPEP1, ZNF169, ZNF217, ZNF385D, ZNF516, ZNF804B
Column: supp_M052456_jlr.M052456-4.xlsx-220_adjfor200_meta_AricCardiaCh-Unnamed_6
Caption: Supplemental Data

Genes (40): APOC2, APOC4, APOE, ATG4C, ATP8B1, C12orf43, CDH11, CERS4, CLPTM1, COX7C, CTNND2, DOCK7, EFCAB13, FAT3, FBN3, GATB, GFRA1, HNF1A, IL1R1, ITGB3, KPNB1, MEIS1, NLRC5, NPAP1, NPEPPS, OASL, OLFM1, PPARA, SAMSN1, SEC14L1, SEC61G, SERPINB5, SH2D4A, SH3BGRL2, SPTLC3, SUSD1, TBKBP1, USP1, ZNF608, ZPR1
Column: supp_M052456_jlr.M052456-3.xlsx-Table_S1_csv-Unnamed_6
Caption: Supplemental Data

Paper: PMC4274065
